Gene lists read by software from the paper's tables and supplementary files (Rummagene). Names were converted to human gene symbols, whatever the organism studied; row order is not kept.

Genes (24): AKT1, AKT2, AXIN1, CCND1, CDKN2A, EGFR, ERBB2, FGFR3, HRAS, IDH2, JAK3, KEAP1, KRAS, MDM2, MYC, NOTCH1, NOTCH3, NRG1, RAC2, RET, SMARCA4, SMO, STK11, VHL
Column: 13073_2018_547_MOESM3_ESM.xlsx-Table_S3-Gene
Caption: validated by qPCR using TaqMan Fast Universal Master Mix and TaqMan probes (Additional file **3**)  Table S3. TaqMan primer IDs used for validation of CNAs. (XLSX 10 kb)

Paper: PMC5992758
